Paper: PMC6691015
Source: Rummagene, which extracts columns of genes from supplementary tables. Genes are given as human symbols even where the study used another organism, and not in the table's order.

Column: 41598_2019_48152_MOESM3_ESM.xlsx-Tabelle1-Unnamed_0
Caption: Dataset 2
Genes (169): TET3 TRIM24 KDM5A KDM4A NSD3 KDM4C ATRX NCOA3 BRD4 TRIM28 JARID2 PRMT1 KDM5C KDM3A KDM6B CHD7 HDAC5 EHMT1 DOT1L BRWD3 CHD2 KDM7A PRMT9 RAD54L2 PRDM8 SMARCAL1 KMT2A KMT2C CHD1L KMT2D BRD3 KMT5A SETD5 NCOA2 BPTF TRIM66 SIRT7 HDAC11 KDM3B JMJD6 HDAC4 SUV39H2 ZMYND11 KDM1B TTF2 SIRT2 KAT6B PRMT5 KAT7 SUV39H1 CHD8 JMJD1C CLOCK ASH1L SHPRH BRDT SETMAR BRD8 BRD9 KMT5B HAT1 INO80 SETD1A SETD2 KDM4D HDAC6 SIRT3 ELP3 CECR2 BAZ2B SETD6 EP400 SMYD3 RPL23A HELLS ERCC6 BAZ1A KMT2E SETD7 PRDM2 TET2 HDAC7 PHF8 PRDM9 KAT2B SMARCA2 PRMT8 HDAC9 TET1 EP300 HDAC1 ATF2 KAT6A NSD2 KDM2B KDM5B SMYD1 POLR2A SETD4 BRD1 KDM8 RPA3 CHD5 HSPBAP1 BRPF3 BAZ1B NSD1 SMARCA4 HLTF GTF3C4 SIRT1 EZH2 NCOA1 CREBBP BAZ2A HDAC3 KDM4B KMT5C CHD3 CHD6 SMYD5 KDM2A EHMT2 SETD1B SIRT6 ATAD2 KAT2A SETDB2 ATAT1 TRIM33 KDM5D KDM1A ZMYND8 BRWD1 PRMT3 BRPF1 PADI4 RIOX2 HDAC2 PHIP SIRT4 SRCAP CDK9 NAT10 CHD4 UTY KDM6A CHD9 ACAT1 HR SIRT5 PHF2 CARM1 EZH1 PRMT2 SMYD4 BRD2 SMARCAD1 ATAD2B PBRM1 PCNA RPL9 HIF1AN TAF1 KAT8 CDK1 HDAC8 SP100 PRMT7
